Source: Rummagene, which extracts columns of genes from supplementary tables. Genes are given as human symbols even where the study used another organism, and not in the table's order.

Genes (7): HTR2A IGF2R IMPACT PLAGL1 L3MBTL1 COPG2 MEST
Column: 1471-2164-13-394.nxml--Gene
Caption: the case of L3MBTL a relatively hypermethylated state (Figures 3A, 3B, and 3C, Table **2**)  Methylation status of CpG islands in vicinity of M. domestica orthologues of eutherian imprinted genesPLAGL1L3MBTLIMPACTHTR2ACOPG2MESTIGF2R

Paper: PMC3507640
